Paper: PMC8260230 (part 2 of 3)
Source: Rummagene, which extracts columns of genes from supplementary tables. Genes are given as human symbols even where the study used another organism, and not in the table's order.

Column: elife-64819-supp2.xlsx-Chicken_Figure_4-Neural_Tube
Genes (92): ACTC1 ADIRF ADRB2 AFG1L ANKRD66 APH1A AQP9 ASS1 BEST3 BRINP3 CA12 CA2 CACNA1H CACNB3 CCDC85C CCDC88C CDH15 CDKN2B CDX1 CLIC5 COQ10A CPA1 CXCR1 CYBRD1 CYTIP DLGAP1 DOCK3 DOCK9 DPH7 DRD5 DUOX2 ENO1 FAAP100 FBXO30 GATA6 GBX2 GCNT3 GRIP2 GSAP GSX2 GYPC HES5 HSP90AA1 HTR1A INTS4 KCNC1 KCNG1 KCTD8 KIAA2013 KLHL6 KRT20 LMX1B MAP3K12 MARCKSL1 MDGA2 MLC1 MPC1 NAA10 NMU NPY4R NXPH3 NYAP2 P2RX1 PDE6H PEBP4 PMCH PMP22 PRKCE PRR16 RHOB SFT2D2 SLCO2A1 SMAGP TGM3 TIFA TMEM127 TNFRSF6B TNNC2 TOR1AIP2 TPPP3 TTR UBALD2 UBASH3B UCN UNC5D VIM WFDC2 WFIKKN2 WNT7A YES1 ZBTB20 ZNF513

Column: elife-64819-supp2.xlsx-ChickNMPearly_late_Figure_5A-NMPearly
Genes (93): ACOT7 AGRP AIG1 AKR1D1 AMY1A AP1S3 B2M BMP2 CACNG3 CACUL1 CCDC88C CD24 CDH2 CFC1 CHRD CKS1B CLDN1 CNTN2 CTSA CTSZ CXCL14 CYP1B1 DACT1 DHDDS DHODH DLL1 DPYSL3 DRAXIN DUSP14 EIF2AK3 EIF2S2 EPCAM EPHA1 EXOSC7 FN1 GCHFR GJA1 GJB1 GNA11 GXYLT2 HOXB8 HSP90AA1 HTRA1 IL6R IRF6 ITPK1 KRAS LACTB LARP7 LIN28A LSS LZTS1 MCAT MCRIP2 MDK MESP1 MFGE8 MPZL3 MRPS35 MT3 MYCL MYLK NFASC NKAIN4 NOL11 NT5DC2 NUCB2 PDZRN3 PGM2 PLAC8L1 PLPP1 PMVK PPAT PRTG RAB3A RGN RMDN3 SELENOS SENP5 SGK3 SMARCA4 SP4 SP5 ST14 TMSB15B TOMM20 TRARG1 TSPAN13 TSPAN16 URB1 VRTN WNT8A XPR1

Column: elife-64819-supp2.xlsx-ChickNMPearly_late_Figure_5A-NMPlate
Genes (98): ABHD18 ABRAXAS2 ACTG1 ANXA2 AOPEP AP5M1 ARHGEF9 ARID1B ARL1 ASB13 ATF4 ATP5ME BRI3 CCNI CD3E CD99 CKAP2 COTL1 CRTAC1 DIXDC1 DTNBP1 EEF1A1 ENHO ENO1 FAM168B FANCC FAU FGF18 FSTL1 GLO1 GPX8 GREB1 GULP1 H2AZ1 H3-5 HAPLN1 HDGF HDGFL3 HMGN4 HNRNPH2 HNRNPUL1 HOXA11 HOXA4 HOXA5 HOXA9 HOXB5 HOXC10 HOXC12 HOXC8 HOXC9 HOXD11 HOXD12 HOXD4 HOXD8 IGF1R ILKAP JARID2 KICS2 KLHL24 LGALS8 LIFR LYPD6B METTL6 MID1IP1 MRPS17 NREP NUP205 OAF PDE6D PGAM1 PMP22 POU2F1 PSMD1 RASGRP3 REEP5 RPL11 RPL26L1 RPL27 RPL29 RPL35 RPL37A RPS15A S100A6 SALL1 SARNP SCD SEM1 SNX10 SOD1 SRGAP1 STMN1 TESC TMEM123 TPST1 TUBAL3 TXN VIM WNT5A

Column: elife-64819-supp2.xlsx-ChickNMPearlylatenoHOX_Supfig9-NMPearly
Genes (101): ABCE1 ACOT7 ADSS2 AGRP AIG1 AKIRIN2 ALDH1A2 ATP5MC1 B2M BMS1 CACNG3 CACUL1 CADM1 CD24 CD2AP CDH2 CENPF CHCHD4 CISD2 CLDN1 COPE CTSD CTSZ CWC15 DCAF13 DDX46 DLL1 DNAJC11 DNMT3A DPYSL3 DRAXIN DUS1L DUSP14 EIF2S2 EPCAM EXOSC7 FBXO5 FN1 GBX2 GDF3 GJA1 GXYLT2 HSP90AA1 HSPD1 IMMT IPO5 KPNA2 KRAS LARP7 LYAR MDK MESP1 MEX3A MPZL3 MRPS18A MSGN1 NARS1 NCOR2 NDUFAB1 NFASC NHERF1 NKAIN4 NT5DC2 NUCB2 PAIP2B PALD1 PDHB PDPK1 PDZD11 PDZRN3 PEDS1 PFKL PLAC8L1 PLPP1 PPP4R2 PRTG RAD21 RDH10 ROCK1 SELENOT SENP5 SEPTIN9 SGPL1 SP5 ST14 SUCLG2 TARS1 TCOF1 TIPE1 TMSB15B TRABD TSPAN13 TUBA1C UBE2A USO1 USP47 VRTN VTN WNT8A XPA YRDC

Column: elife-64819-supp2.xlsx-ChickNMPearlylatenoHOX_Supfig9-NMPlate
Genes (98): ABRAXAS2 ACTB ACTG1 ALDH7A1 ANP32B ARHGDIA ARL1 ATF4 ATP5F1C ATP5MC3 ATP5ME ATP5MF AZIN1 BID BRD2 BTF3 CALM2 CCT6A CD99 CHST15 CKAP2 COX7A2 COX7B COX7C DDX19B DDX5 EEF1A1 EEF1B2 EIF5A2 ENHO EWSR1 FAU FGF18 FGF19 FTH1 G3BP1 GLO1 GNG5 GPC1 GREB1 H2AZ1 H3-3B H3-5 HDGF HMGB1 HMGN4 HNRNPA2B1 HNRNPA3 HNRNPH2 HOXA11 HOXA7 HOXA9 HOXC10 HOXD12 HOXD4 IGF1R LDHB METTL6 MIF MSX1 NREP NUP205 PARK7 PFN2 PPIA PPM1G PRDX3 PRPF8 PSMD1 RASGRP3 RHOA RPL11 RPL23A RPL27 RPL29 RPL35 RPL37A RPL4 RPS15A SCD SEM1 SERBP1 SKP1 SMARCE1 SNW1 SOD1 SRSF1 STMN1 STMP1 TBCA TPST1 TRA2A TUBA1B TUBAL3 TXN VIM WLS WNT5A

Column: elife-64819-supp2.xlsx-EMT_supfigure9-Unnamed_7
Genes (6): CDH1 CLDN1 EPCAM MMP2 VIM ZEB1

Column: elife-64819-supp4.xlsx-Tables_with_NMP_genes-This_study; elife-64819-supp4.xlsx-Table_NMP_NSB_CNH-This_study; elife-64819-supp5.xlsx-Table_NMP_genes-Guillot_Chicken_NMPearly
Caption: and chicken early and late clusters to published early and late NMP gene lists (**Supplementary file 4;**)  Comparative analysis of the differentially expressed genes (DEGs) in the early and late neuromesodermal progenitor (NMP) clusters in mouse, chicken, and human models.We used the list of differentially expressed genes identified in Dias et al., 2020, Guibentif et al., 2021; Gouti et al., 2017; the top 350 genes of Table 5 from Guibentif et al., 2021. For the human gene list, we computed the list of DEG in the NMP cluster compared to the pluripotent stem cell cluster and took the 350 top genes from the Diaz-Cuadros et al., 2020 study. For the list identified in this study, the genes that were kept are those that have a false discovery rate (FDR) > 0.05. To maintain a comparable number of genes, we decided to take only the top 350 genes when more than 1000 genes had an FDR > 0.05. In this table, we also compared the newly identified gene from this study to the list of up- and downregulated genes from Wymeersch et al., 2019 providing from dissection of the node streak border NSB at E8.5 and the chordo-neural hinge CNH at E10.5 in mouse. The comparison of the different lists was done by using http://www.molbiotools.com/listcompare. For each analysis, we provide the matrix with the number of genes that are shared between two gene lists. We also provide the list of the shared items between all the lists and the gene list that intersect between two gene lists
Genes (386): ABCA2 ABCC6 ABCE1 ABCF2 ABCG1 ABHD17A ABL2 ACACA ACBD3 ACOT7 ACSF2 ADGRG1 ADH6 ADI1 ADSS2 AFG1L AGPAT3 AGRN AGRP AGXT2 AIG1 AKAP11 AKAP8L AKR1D1 ALDH1A2 ALDH5A1 AMPH AMY1A ANKMY2 ANKRD17 ANKRD66 AP1S3 APOA1 ARL5B ARSA ASCC1 ASIP ATP13A3 ATP5F1C ATP5MC1 ATP8B2 B2M BCAT1 BEND6 BEST4 BLVRA BMP2 BUD31 C12orf43 C1GALT1C1 C1QTNF6 C4A CACNG3 CACNG5 CACUL1 CALN1 CAMK2B CARMIL1 CASD1 CASP7 CASR CAV3 CCDC149 CCDC88C CCNB2 CD24 CD2AP CD36 CD80 CDH1 CDH11 CDH2 CDX1 CDX4 CFC1 CGNL1 CHCHD4 CHORDC1 CHRD CHST3 CKS1B CLDN1 CLMN CNN2 CNR1 CNTF CNTN2 CNTNAP1 COL14A1 COL1A1 COL1A2 COPS5 CORO1C COX18 CPN1 CRHBP CTSA CTSD CTSZ CUX2 CXCL14 CYP1B1 DAB2IP DACT1 DAZAP1 DCAF13 DDX20 DGKI DHCR24 DHDDS DHODH DHRS3 DHX8 DLL1 DMAP1 DNAJC11 DNAJC17 DNMT3A DOCK10 DPYSL3 DPYSL4 DRAXIN DTX3L DUS1L DUSP14 DUSP19 EBF4 EDNRB EGFL7 EIF2AK3 EIF2S2 EIF4EBP3 ELMOD1 ENPP2 EPCAM EPHA1 ERMARD ESCO1 ETNK1 ETV1 EXOSC7 EYA1 FAIM2 FAM234B FBXO5 FGF22 FN1 FOXG1 FRS3 FYCO1 GABRG2 GALNT6 GART GATA2 GATA5 GBX2 GCHFR GCSH GDPD5 GFPT2 GJA1 GJB1 GLTP GM2A GNA11 GNL2 GSG1L GTSE1 GXYLT2 HARS1 HDAC1 HIF1A HOXB8 HSD17B10 HSP90AA1 HTRA1 HYAL2 IFT20 IL6R IRF6 ITPK1 IVNS1ABP KANK1 KDM2A KIAA1671 KIF7 KPNA6 KRAS KRT18 KRT7 LACTB LARP7 LDLRAP1 LIN28A LITAF LMBR1L LMO1 LRRC3B LRRFIP1 LRRFIP2 LSS LTA4H LZTS1 MAK16 MAL2 MAP1LC3A MAP3K1 MAP7 MARCKSL1 MCAT MCF2L2 MCRIP2 MDK MDM2 MED21 MESP1 MFGE8 MGAT1 MPZL3 MRC1 MRPS35 MSGN1 MSMO1 MT3 MTDH MTF1 MYCL MYG1 MYH7 MYL9 MYLK MYO9A MYSM1 NAA10 NANOS1 NBN NCAPH NFASC NKAIN4 NME4 NMRAL1 NOL11 NOL8 NR2C1 NRCAM NRG4 NRXN1 NSG1 NT5C2 NT5DC2 NTN3 NUCB2 OASL OPTN ORAI2 PAICS PAK3 PAN3 PANK1 PANX2 PARN PCYT1B PDGFA PDHB PDK1 PDZRN3 PFKL PGM2 PHF10 PHLPP1 PHYHIPL PIK3CB PIN1 PISD PKD2 PKIB PLA2G6 PLA2R1 PLAC8L1 PLIN4 PLPP1 PLXNA2 PMS2 PMVK POLG2 POU2F3 PPAT PPIF PPP6R2 PPRC1 PRTG PTPN2 PTPN3 PTPRO PYCR3 R3HCC1L RAB35 RAB3A RAN RASGRP1 RBBP8 RDH10 RGN RGS10 RIPK1 RMDN3 RMND1 RNLS RPUSD1 RRAGB SCGN SELENOS SEMA3A SEMA6B SENP5 SFRP5 SGK3 SHTN1 SIKE1 SLC29A1 SLC29A4 SLC34A2 SLC35A5 SLC38A10 SLC39A9 SLC49A4 SLC4A8 SLC7A5 SMARCA4 SNCAIP SNX5 SOD3 SOX17 SP4 SP5 SPARC SPOPL SRD5A2 SSH2 ST14 ST3GAL1 STK26 SUCLG2 SYT12 TACC3 TAF4B TAF7L TAGLN TBC1D8 TCF7L1 TCOF1 THSD1 TIMM21 TIPE3 TLCD2 TMCC3 TMEM192 TMEM39A TMEM69 TMPRSS9 TMSB15B TNNC1 TOMM20 TPD52L1 TRARG1 TRIM35 TRIM71 TSPAN13 TSPAN16 TTC39A TUBD1 UBA5 UBASH3B URB1 USP19 VASH1 VPS37B VRTN VTN WBP4 WDR77 WNT8A XPO4 XPR1 YRDC ZNF518A

Column: elife-64819-supp4.xlsx-Tables_with_NMP_genes-Unnamed_1; elife-64819-supp4.xlsx-Table_NMP_NSB_CNH-Unnamed_1; elife-64819-supp5.xlsx-Table_NMP_genes-Guillot_Mouse_NMP_early
Genes (335): ACER2 ACP1 ADRM1 ALKBH7 ANP32A ANXA7 APELA APLN APOE ARF5 ARL6IP5 ARPP19 ATOX1 ATP5F1B ATP5F1C ATP5F1E ATP5IF1 ATP5MC1 ATP5MC2 ATP5MG ATP5PB ATP5PD ATP5PO ATP6V0E1 AURKAIP1 BAX BCAS2 BCAT1 BCCIP BEX1 BEX2 BEX3 BEX4 BRIX1 BRMS1 BST2 BTF3 C1D CALM2 CAPZA2 CARNMT1 CBR1 CCT4 CCT5 CDC20 CDH1 CDX1 CDX2 CENPX CHCHD10 CIAO2A CIBAR1 CITED2 CLPP CNBP CNPY2 COA3 COPS6 CRIP2 CTSZ DCUN1D5 DDT DDX39A DEK DKC1 DNAJA1 DNMT3B DPH3 DTD1 DUT ECHDC2 ECHS1 ECI1 EEF1AKMT1 EEF1D EEF1G EIF1 EIF1AX EIF2S1 EIF3E EIF3F EIF3G EIF3K EIF3M EIF4A1 EIF6 ELOF1 EMB EMG1 EPCAM EPOP ETFA ETV4 EXOSC3 EXOSC5 EXOSC7 FABP7 FCF1 FGFBP3 FKBP11 FKBP3 FRZB FST FTH1 G3BP1 GADD45GIP1 GCSH GLO1 GLRX3 GMPS GNG3 GPX4 GRPEL1 GRSF1 GTF2E2 H2AZ1 H3-3B HDAC1 HMGB1 HMGB2 HMGN1 HMGN2 HNRNPA1 HOXA1 HPRT1 HSP90AA1 HSP90AB1 HSP90B1 HSPD1 HYPK ID3 IDH3A IGFBP2 IMPDH2 ITM2B KHDRBS1 KRT18 LDHB LRPAP1 LSM2 LSM3 LSM4 LSM7 LYAR MPLKIP MRPL11 MRPL12 MRPL17 MRPL18 MRPL21 MRPL23 MRPL24 MRPL28 MRPL34 MRPL40 MRPL42 MRPL54 MRPL58 MRPS14 MRPS34 MRTO4 MTCH2 NAA20 NACA NDUFA10 NDUFA12 NDUFA13 NDUFA8 NDUFS4 NDUFS7 NDUFS8 NECTIN2 NEFL NEFM NHP2 NKX1-2 NME1 NOP10 NPM1 NR6A1 NUDC NUP43 OARD1 OAZ1 PAM16 PFDN5 PFN1 PHLDA2 PHLDA3 PID1 PIGX PIM2 PITHD1 PLP2 POLR1D POLR2E POU5F1 PPIB PPID PPIG PPIH PPP1CA PPP4C PRDX2 PRDX6 PRMT1 PSMA2 PSMA4 PSMA6 PSMA7 PSMB2 PSMB3 PSMB6 PSMB7 PSMC4 PSMC5 PSMC6 PSMD6 PSMG1 PTMA PYM1 RAN RANBP1 RANGRF RASGRP2 RBBP7 RBM42 RBM8A RBP1 RBPMS2 REXO2 RPL11 RPL13 RPL14 RPL18A RPL19 RPL21 RPL24 RPL26 RPL27 RPL28 RPL29 RPL3 RPL35 RPL36 RPL36AL RPL41 RPL6 RPL7A RPL8 RPL9 RPLP0 RPLP1 RPLP2 RPS12 RPS13 RPS15 RPS19BP1 RPS2 RPS27 RPS3 RPS4X RPS8 RPS9 RRP15 RSL1D1 RUVBL2 RWDD1 RXRG SDHB SELENOH SELENOW SET SF3B5 SLBP SLC25A5 SLC7A3 SMDT1 SNRNP40 SNRPN SP5 SPC24 SPINT2 SRA1 SRSF3 SRSF7 SSR2 STARD3NL STOML2 STX3 SUB1 SUGT1 SUMO1 SUMO2 SYNGR2 TAF7 TALDO1 TCEAL8 TCEAL9 TDP2 TGIF1 TIMM13 TMEM165 TMEM256 TMEM59L TOMM20 TOMM22 TOMM40 TPM3 TRH TSFM TSPAN13 TXNL4A UBB UBE2D3 UBE2K UBE2N UBE2S UCHL3 UPP1 UQCC3 UQCR10 UQCRC1 USE1 VAPA VBP1 VDAC3 VPS29 WFDC2 WNT8A YWHAH YWHAQ ZFAND6 ZNHIT1 ZNRD2

Column: elife-64819-supp4.xlsx-Tables_with_NMP_genes-Unnamed_2; elife-64819-supp5.xlsx-Table_NMP_genes-Dias_NMP_Cluster_1_E8_0; elife-64819-supp5.xlsx-Table_NMP_for_comparison-Dias_et_al_2020
Genes (68): ABCG1 ALPL APELA APOE ARL4C B3GNT7 BNIP3 BST2 CAMK2A CDH1 CHCHD10 CIART COL18A1 DTX3L DUSP3 EFNB1 EML1 EPCAM ERAS F2RL1 FGFBP3 GRB7 HES1 HES3 ID2 ID3 IFIH1 ITGA6 KIT MAP2K1 MCC MCRIP2 NECTIN2 NKX1-2 PAK1 PCDH1 PCSK1N PDGFA PDK1 PDPN PGM2 PHC1 PIM2 PLA2G7 PLS3 PMAIP1 PODXL PTN RAPGEF5 RASGRP2 RASSF2 RERG RRAGD SCN2B SEMA3E SLC16A3 SLC1A3 SLC2A3 SLC7A3 SOX3 TGFBR3 THY1 TRH TTYH1 UTF1 WNT8A ZFP36L2 ZIC5

Column: elife-64819-supp4.xlsx-Tables_with_NMP_genes-Unnamed_3; elife-64819-supp5.xlsx-Table_NMP_genes-Gouti_NMP_module_1_E8_5
Genes (26): ALCAM CDH1 CDX1 DSG2 FABP7 FOXH1 FRZB FST GNB1 GRSF1 ID3 IFIH1 INA KIFC2 LPAR4 MOB1B NR6A1 NT5E POU5F1 PRTG PTPRZ1 RXRG SCN2B UPP1 WNT8A ZIC3

Column: elife-64819-supp4.xlsx-Tables_with_NMP_genes-This_study_1; elife-64819-supp4.xlsx-Table_NMP_NSB_CNH-This_study_1; elife-64819-supp5.xlsx-Table_NMP_genes-Guillot_Chicken_NMPlate
Genes (467): ABHD18 ABRACL ABRAXAS2 ACAP2 ACAT1 ACTB ACTG1 ADA2 AGA AGBL1 AIFM1 AK1 ALDH4A1 ALDH7A1 ANKRA2 ANKRD10 ANP32B ANXA2 ANXA5 AOPEP AP2M1 AP3M2 AP5M1 AP5S1 ARAP2 ARHGEF9 ARID1B ARL1 ARPP19 ASB13 ATF4 ATF6 ATP5F1D ATP5MC3 ATP5ME ATP5MF AZIN1 B3GNT7 BABAM2 BAZ1B BID BIRC2 BRD2 BRI3 BRSK2 BTF3 C11orf52 CA9 CABP1 CALD1 CALML4 CAND1 CBX3 CCDC80 CCDC93 CCN2 CCNI CCNL1 CCNL2 CD3E CD99 CDC42SE1 CDK2AP1 CENPX CETN3 CHAC1 CHN1 CHRAC1 CHST15 CKAP2 CLPTM1 CLSTN1 CLTA CMC4 COL3A1 COL4A1 COLEC12 COMTD1 COPS2 COQ8B CORO1B COTL1 COX7C CPNE2 CRTAC1 CRYAB CTBP1 CTH CTHRC1 CTNNB1 CXCR4 CYB5A CYP39A1 CYTL1 DAZAP2 DCAF12 DCBLD2 DCTN3 DENND10 DHRS4 DHX37 DIXDC1 DTNBP1 DUSP23 DUT DYNC2I2 DYNLL2 EEF1A1 EEF1D EEF2 EIF2AK1 EIF3E EIF3H EIF4EBP2 EIF5 ELK3 EMC1 ENHO ENO1 ENPP4 ERCC5 ERI2 EWSR1 FAM168B FANCC FANCL FARP2 FAU FBLN1 FBP2 FBXO9 FGD3 FGF1 FGF13 FGF18 FGFR1OP2 FLT4 FSIP1 FSTL1 FUBP1 FYN GAPDH GDPD1 GGPS1 GJC1 GKAP1 GLIPR2 GLO1 GNAI3 GNG10 GNG5 GNPDA1 GNPDA2 GPC1 GPR107 GPX8 GRB2 GREB1 GTF2E2 GULP1 H2AZ1 H2AZ2 H3-3B H3-5 HAPLN1 HBM HDGF HDGFL2 HDGFL3 HEMK2 HENMT1 HEXB HMGB1 HMGB2 HMGB3 HMGN4 HNRNPA2B1 HNRNPA3 HNRNPAB HNRNPH2 HNRNPH3 HNRNPR HNRNPUL1 HOXA10 HOXA11 HOXA4 HOXA5 HOXA9 HOXB13 HOXB5 HOXB9 HOXC10 HOXC12 HOXC8 HOXC9 HOXD11 HOXD12 HOXD4 HOXD8 HP1BP3 HSBP1 HSP90AB1 ID3 IFRD1 IGF1R IGFBP2 IGFBP4 IGHMBP2 IL17RD ILKAP ING3 INTS7 IP6K2 ISOC1 IST1 ITGAV ITGB1BP1 JARID2 JMJD4 KCTD1 KDELR3 KDM5B KICS2 KLHL24 L2HGDH LEPROTL1 LGALS8 LIFR LRRC20 LTF LVRN LYPD6B MACROH2A2 MAP1LC3B MAPK6 MAPRE2 MATR3 MBNL3 MBTPS1 MCM3 MCM5 MCPH1 MCRS1 METTL6 METTL9 MGST3 MID1 MID1IP1 MIMS1 MKRN1 MLLT10 MMADHC MPV17 MRPL1 MRPL12 MRPL37 MRPL50 MRPS16 MRPS17 MSX1 MSX2 MTURN MXD1 MZT1 NAXD NBL1 NDFIP1 NDUFB4 NDUFS4 NDUFS6 NFIL3 NFU1 NIFK NIPA1 NMRK1 NOG NREP NUP205 OAF OSBPL7 PARK7 PCBD1 PCNP PDE6D PDS5B PEX16 PGAM1 PGAP2 PHACTR1 PHLDA2 PLOD1 PMP22 PNISR POFUT1 POMT1 POU2F1 PPEF1 PPIA PRDX3 PREP PRLR PRPF6 PSMB4 PSMC2 PSMC5 PSMD1 PSMD13 PSMD2 PSMD4 PSMD7 PTGR1 PTP4A1 PTPN6 PTPRM PTPRZ1 PYM1 RAB11B RAB22A RAB5C RACK1 RAD23A RALGPS2 RAMAC RASGRP3 RASL11A RASL11B RBM24 RBM33 RBM45 RBM5 RCN2 REEP5 RGS17 RHEB RHOA RIC8A RIPK2 RNASEH2B RNF10 RNF2 RPL11 RPL23A RPL26L1 RPL27 RPL29 RPL35 RPL37A RPL4 RPL8 RPP25L RPS15A RRM1 RTN1 RUFY3 S100A6 SALL1 SARNP SAT1 SCD SDR42E1 SEC14L1 SEM1 SERBP1 SFPQ SKA2 SLC18B1 SLC25A14 SLC25A16 SLC25A3 SLC35C1 SLC49A3 SMAD6 SMARCA2 SNRPB2 SNRPE SNRPN SNX1 SNX10 SOBP SOD1 SPATS2 SPRY2 SRGAP1 SRGAP3 SRPRA SRSF2 SRSF4 SRSF6 SRSF7 SSU72 ST3GAL2 STIL STMN1 STON1 SUGP1 SULT1B1 SUV39H2 SVBP SWAP70 TAF12 TALDO1 TBCA TCF12 TCP1 TDG TESC TFB2M THOC7 TIA1 TIMM50 TIMMDC1 TIMP3 TLE4 TMEM123 TMEM267 TNFRSF19 TOMM6 TOP2A TPM4 TPRG1L TPST1 TRA2A TRAFD1 TRAPPC6B TSN TTC7B TUBA1B TUBAL3 TXN TXNDC5 UBE2E2 UBE2H UBE2Q2 UBE2S UBTF UFM1 USP46 VAV3 VCP VIM VMA12 VPS13C WARS1 WASF3 WBP1 WDHD1 WDR41 WDR5 WDR76 WLS WNT3A WNT5A WSB1 XBP1 XPO1 XRCC5 YBX1 YBX3 YPEL1 YTHDC1 YWHAB YWHAG YWHAZ ZCCHC8 ZEB1 ZNF207 ZNF423

Column: elife-64819-supp4.xlsx-Tables_with_NMP_genes-Unnamed_5; elife-64819-supp4.xlsx-Table_NMP_NSB_CNH-Unnamed_5; elife-64819-supp5.xlsx-Table_NMP_genes-Guillot_Mouse_NMP_late
Genes (325): ACO2 ACOT7 ACTB ACTG1 ACTN1 ADGRA3 ADPRH AGO1 AGO2 AK4 AKT1 ANP32E AP1M1 APPBP2 ARCN1 ARID1A ARID2 ARID3A ARID3B ATP2A2 ATP5MC3 ATXN7L3B AUTS2 BANF1 BNIP3 BNIP3L BPNT2 BPTF BRI3BP CAND1 CAPRIN1 CBX3 CBX5 CCDC50 CCND1 CCND3 CCNJL CD63 CDH2 CDKN1C CELF1 CELSR1 CENPV CHD3 CHD4 CIB1 CLIC4 CLTC CNOT6 COL2A1 CS CSDE1 CSE1L CSNK1E CSNK2A1 CSRP2 CTNNB1 CYP26A1 CYP51A1 CYSTM1 DAZAP2 DDAH2 DDX17 DDX3X DHX15 DHX9 DNMT1 DOCK7 DPYSL2 DUSP6 DYNLL2 EEF1A1 EEF1B2 EGLN1 EHMT1 EID1 EIF4B EIF4G1 EIF4G2 ELP2 ENC1 ENY2 ETS2 FABP5 FADS1 FASN FAT1 FEM1B FGF17 FIGNL2 FLNA FN1 FOXB1 FOXD1 FUS GDF11 GJC1 GLI3 GNAS GNB1 GOLM1 GPC3 GRB10 GREB1 GTF2I HCFC1 HEG1 HES1 HK2 HMGA2 HMGCR HMGCS1 HNRNPA0 HNRNPA2B1 HNRNPAB HNRNPD HNRNPH1 HOXA10 HOXA5 HOXA7 HOXA9 HOXB3 HOXB9 HOXC10 HOXC4 HOXC6 HOXC8 HOXC9 HOXD10 HOXD11 HOXD4 HOXD9 HPGDS ID2 IDH2 IDI1 IER5 IFITM1 IFNGR2 IGF1R IGF2 IGF2BP1 IGF2BP2 IGF2BP3 IGSF9 IL17RD ILF3 IPO5 ITCH ITGB1 JUND KDM7A KHSRP KIF26B KLHL9 KMT2E KPNB1 LASP1 LDHA LDLR LIMCH1 LIX1 LLGL1 MACROH2A1 MAGED1 MAGED2 MAP1B MAP4K4 MAPK1IP1L MARCKS MCM6 MCM7 MDK MEST MEX3A MLLT3 MOB1A MPRIP MSL1 MSMO1 MT-CO2 MT-ND2 MT-ND3 MT-ND6 MTA1 MTCH1 MYH10 NAAA NCAM1 NDN NEDD4 NIN NISCH NNAT NOC2L NOCT NRARP NREP NSD1 NSD2 NUCKS1 P3H3 P4HB PABPC1 PAFAH1B2 PALLD PBRM1 PCBP1 PDCD5 PDK1 PGD PGK1 PHF10 PITRM1 PLAGL1 PLAGL2 POLR2A POM121 PPP1CB PRELID1 PRELID2 PRKAG2 PRPF8 PRRC2B PTBP1 PTGES3 PTK7 PTMS PTP4A2 PTPA PTPRF PURB QKI RAC1 RAD21 RBM15B RCOR2 RNF145 RNF220 RNPS1 RPL12 RPL23 RPL27A RPL30 RPL38 RPRM RPS20 RPS21 RPS23 RPS24 RPS25 RPS28 SALL1 SCD5 SEMA3A SERF1A SERPINH1 SF3B3 SFPQ SFRP2 SLC25A4 SLC2A3 SLC38A2 SLC39A6 SMAD4 SMTNL2 SOCS2 SOD1 SON SOX11 SOX2 SOX3 SPARCL1 SPATS2 SPIN1 SREBF2 SRRM2 SSBP2 SSBP3 STT3B SULF2 SYT11 TAB2 TCEA1 TCF12 TCF4 TJP1 TMEM123 TMEM132C TNFAIP1 TNKS2 TNPO1 TNRC6A TOP2B TPI1 TPM4 TRIL TRIM2 TRIM28 TTC3 TUBA1A TUBA1B TUBB TUBB2B TXN UBA1 UBC UBE2Q1 UBN2 UCHL1 UNC13D USP19 USP22 USP50 VCAN WDR26 WDR6 WDR89 WNT5A YBX3 YWHAB YWHAG YWHAZ ZC3H7B ZMIZ1

Column: elife-64819-supp4.xlsx-Tables_with_NMP_genes-Unnamed_6; elife-64819-supp5.xlsx-Table_NMP_genes-Gouti_NMP_module_2_E9_5
Genes (51): ADAMTS9 AGO1 CGNL1 CLDN9 CYP26A1 EBF2 ETS2 FAT3 FBN2 FGF17 FOXD1 GCNT2 HES1 HOXA10 HOXA7 HOXA9 HOXC10 HOXC6 HOXC9 HOXD10 HOXD11 HOXD8 HOXD9 HSD11B2 IGFBP5 KIF26B LIMA1 LIMCH1 LIX1 LRP2 MFAP4 MSMO1 MYO5B NSDHL PDE4D PDK1 PLAGL1 SERINC5 SLC19A2 SMOC2 SMUG1 SOCS2 SPACA6 SPARCL1 STC2 TPM1 TRIL TUBA1A UCHL1 WNT5A ZBTB16

Column: elife-64819-supp4.xlsx-Tables_with_NMP_genes-Unnamed_7; elife-64819-supp5.xlsx-Table_NMP_genes-Diaz-Cuadros_mouse_E9_5; elife-64819-supp5.xlsx-Table_NMP_for_comparison-Unnamed_3
Genes (97): ACOT7 AGO1 ARID3B BEX1 BEX4 BNIP3 CCND1 CCNJL CD24 CDX2 CELSR1 CHD3 CIB1 CNTFR COL2A1 CRABP2 CYP26A1 CYSTM1 DTX4 DUSP6 ENC1 ENO1 EPHA2 ETV5 EZR FABP5 FGF17 FOXB1 FOXD1 GBX2 GLDC GREB1 HES3 HES6 HOXA10 HOXA5 HOXC10 HOXC11 HOXC4 HOXC6 HOXC9 HOXD10 HOXD11 HSP90AB1 ID2 IFNGR2 IGF1R IGFBP2 IL17RD JARID2 KCNAB3 KDM7A LDHA LHPP LIN28A LIX1 LRP2 MAP1B MKRN1 MLLT3 MYCL NCAM1 NIN NKX1-2 NUDT14 OAT PABPC1 PCSK9 PGK1 PITRM1 PKM PLAGL1 PMAIP1 PSIP1 PTK7 RTN3 SALL3 SALL4 SCD5 SFRP2 SLC2A1 SLC2A3 SMTNL2 SOCS2 SOX2 SOX3 SSBP2 SYT11 TPI1 TSPAN7 TUBA1A TUBB2B TUBB4B UCHL1 WNT5A ZIC5 ZMYND8

Column: elife-64819-supp4.xlsx-Early_vs_Late_NMPs_Analysis-Item
Genes (191): ABCG1 ACOT7 ACTB ACTG1 AGO1 APELA APOE ARID3B ARPP19 ATP5F1C B3GNT7 BCAT1 BEX1 BEX4 BNIP3 BST2 BTF3 CAND1 CBX3 CCND1 CCNJL CDH1 CDH2 CDX1 CDX2 CELSR1 CENPX CGNL1 CHCHD10 CHD3 CIB1 COL2A1 CTNNB1 CTSZ CYP26A1 CYSTM1 DAZAP2 DTX3L DUSP6 DUT DYNLL2 EEF1A1 EEF1D EIF3E ENC1 ENO1 EPCAM ETS2 EXOSC7 FABP5 FABP7 FGF17 FGFBP3 FN1 FOXB1 FOXD1 FRZB FST GBX2 GCSH GJC1 GLO1 GNB1 GREB1 GRSF1 GTF2E2 H2AZ1 H3-3B HDAC1 HES1 HES3 HMGB1 HMGB2 HNRNPA2B1 HNRNPAB HOXA10 HOXA5 HOXA7 HOXA9 HOXB9 HOXC10 HOXC4 HOXC6 HOXC8 HOXC9 HOXD10 HOXD11 HOXD4 HOXD8 HOXD9 HSP90AA1 HSP90AB1 ID2 ID3 IFIH1 IFNGR2 IGF1R IGFBP2 IL17RD JARID2 KDM7A KIF26B KRT18 LDHA LIMCH1 LIN28A LIX1 LRP2 MAP1B MCRIP2 MDK MKRN1 MLLT3 MRPL12 MSMO1 MYCL NCAM1 NDUFS4 NECTIN2 NIN NKX1-2 NR6A1 NREP PABPC1 PDGFA PDK1 PGK1 PGM2 PHF10 PHLDA2 PIM2 PITRM1 PLAGL1 PMAIP1 POU5F1 PRTG PSMC5 PTK7 PTPRZ1 PYM1 RAN RASGRP2 RPL11 RPL27 RPL29 RPL35 RPL8 RXRG SALL1 SCD5 SCN2B SEMA3A SFPQ SFRP2 SLC2A3 SLC7A3 SMTNL2 SNRPN SOCS2 SOD1 SOX2 SOX3 SP5 SPARCL1 SPATS2 SRSF7 SSBP2 SYT11 TALDO1 TCF12 TMEM123 TOMM20 TPI1 TPM4 TRH TRIL TSPAN13 TUBA1A TUBA1B TUBB2B UBE2S UCHL1 UPP1 USP19 WNT5A WNT8A YBX3 YWHAB YWHAG YWHAZ ZIC5

Column: elife-64819-supp4.xlsx-Early_vs_Late_NMPs_Analysis-Guillot_Chicken_NMPearly_Guillot_Mouse_NMP_early; elife-64819-supp4.xlsx-Early_late_vs_Wymeersch_2019-Guillot_Chicken_NMPearly_Guillot_Mouse_NMP_early
Genes (16): ATP5F1C BCAT1 CDH1 CDX1 CTSZ EPCAM EXOSC7 GCSH HDAC1 HSP90AA1 KRT18 RAN SP5 TOMM20 TSPAN13 WNT8A

Column: elife-64819-supp4.xlsx-Early_vs_Late_NMPs_Analysis-Guillot_Chicken_NMPearly_Dias_NMP_Cluster_1_E8_0
Genes (9): ABCG1 CDH1 DTX3L EPCAM MCRIP2 PDGFA PDK1 PGM2 WNT8A

Column: elife-64819-supp4.xlsx-Early_vs_Late_NMPs_Analysis-Guillot_Chicken_NMPearly_Guillot_Mouse_NMP_late; elife-64819-supp4.xlsx-Early_late_vs_Wymeersch_2019-Guillot_Chicken_NMPearly_Guillot_Mouse_NMP_late
Genes (9): ACOT7 CDH2 FN1 MDK MSMO1 PDK1 PHF10 SEMA3A USP19

Column: elife-64819-supp4.xlsx-Early_vs_Late_NMPs_Analysis-Guillot_Mouse_NMP_early_Dias_NMP_Cluster_1_E8_0
Genes (15): APELA APOE BST2 CDH1 CHCHD10 EPCAM FGFBP3 ID3 NECTIN2 NKX1-2 PIM2 RASGRP2 SLC7A3 TRH WNT8A

Column: elife-64819-supp4.xlsx-Early_vs_Late_NMPs_Analysis-Guillot_Mouse_NMP_early_Gouti_NMP_module_1_E8_5
Genes (12): CDH1 CDX1 FABP7 FRZB FST GRSF1 ID3 NR6A1 POU5F1 RXRG UPP1 WNT8A

Column: elife-64819-supp4.xlsx-Early_vs_Late_NMPs_Analysis-Guillot_Mouse_NMP_early_Guillot_Chicken_NMPlate; elife-64819-supp4.xlsx-Early_late_vs_Wymeersch_2019-Guillot_Mouse_NMP_early_Guillot_Chicken_NMPlate
Genes (29): ARPP19 BTF3 CENPX DUT EEF1D EIF3E GLO1 GTF2E2 H2AZ1 H3-3B HMGB1 HMGB2 HSP90AB1 ID3 IGFBP2 MRPL12 NDUFS4 PHLDA2 PSMC5 PYM1 RPL11 RPL27 RPL29 RPL35 RPL8 SNRPN SRSF7 TALDO1 UBE2S

Column: elife-64819-supp4.xlsx-Early_vs_Late_NMPs_Analysis-Guillot_Mouse_NMP_early_Diaz-Cuadros_mouse_E9_5
Genes (6): BEX1 BEX4 CDX2 HSP90AB1 IGFBP2 NKX1-2

Column: elife-64819-supp4.xlsx-Early_vs_Late_NMPs_Analysis-Dias_NMP_Cluster_1_E8_0_Gouti_NMP_module_1_E8_5
Genes (5): CDH1 ID3 IFIH1 SCN2B WNT8A

Column: elife-64819-supp4.xlsx-Early_vs_Late_NMPs_Analysis-Dias_NMP_Cluster_1_E8_0_Guillot_Mouse_NMP_late
Genes (6): BNIP3 HES1 ID2 PDK1 SLC2A3 SOX3

Column: elife-64819-supp4.xlsx-Early_vs_Late_NMPs_Analysis-Dias_NMP_Cluster_1_E8_0_Diaz-Cuadros_mouse_E9_5; elife-64819-supp5.xlsx-2_by_2_Gene_list_Intersect-Diaz-Cuadros_mouse_E9_5_Dias_NMP_Cluster_1_E8_0
Genes (8): BNIP3 HES3 ID2 NKX1-2 PMAIP1 SLC2A3 SOX3 ZIC5

Column: elife-64819-supp4.xlsx-Early_vs_Late_NMPs_Analysis-Guillot_Chicken_NMPlate_Guillot_Mouse_NMP_late; elife-64819-supp4.xlsx-Early_late_vs_Wymeersch_2019-Guillot_Chicken_NMPlate_Guillot_Mouse_NMP_late
Genes (37): ACTB ACTG1 CAND1 CBX3 CTNNB1 DAZAP2 DYNLL2 EEF1A1 GJC1 GREB1 HNRNPA2B1 HNRNPAB HOXA10 HOXA5 HOXA9 HOXB9 HOXC10 HOXC8 HOXC9 HOXD11 HOXD4 IGF1R IL17RD NREP SALL1 SFPQ SOD1 SPATS2 TCF12 TMEM123 TPM4 TUBA1B WNT5A YBX3 YWHAB YWHAG YWHAZ

Column: elife-64819-supp4.xlsx-Early_vs_Late_NMPs_Analysis-Guillot_Chicken_NMPlate_Gouti_NMP_module_2_E9_5
Genes (7): HOXA10 HOXA9 HOXC10 HOXC9 HOXD11 HOXD8 WNT5A

Column: elife-64819-supp4.xlsx-Early_vs_Late_NMPs_Analysis-Guillot_Chicken_NMPlate_Diaz-Cuadros_mouse_E9_5
Genes (14): ENO1 GREB1 HOXA10 HOXA5 HOXC10 HOXC9 HOXD11 HSP90AB1 IGF1R IGFBP2 IL17RD JARID2 MKRN1 WNT5A

Column: elife-64819-supp4.xlsx-Early_vs_Late_NMPs_Analysis-Guillot_Mouse_NMP_late_Gouti_NMP_module_2_E9_5
Genes (27): AGO1 CYP26A1 ETS2 FGF17 FOXD1 HES1 HOXA10 HOXA7 HOXA9 HOXC10 HOXC6 HOXC9 HOXD10 HOXD11 HOXD9 KIF26B LIMCH1 LIX1 MSMO1 PDK1 PLAGL1 SOCS2 SPARCL1 TRIL TUBA1A UCHL1 WNT5A

Column: elife-64819-supp4.xlsx-Early_vs_Late_NMPs_Analysis-Guillot_Mouse_NMP_late_Diaz-Cuadros_mouse_E9_5
Genes (57): ACOT7 AGO1 ARID3B BNIP3 CCND1 CCNJL CELSR1 CHD3 CIB1 COL2A1 CYP26A1 CYSTM1 DUSP6 ENC1 FABP5 FGF17 FOXB1 FOXD1 GREB1 HOXA10 HOXA5 HOXC10 HOXC4 HOXC6 HOXC9 HOXD10 HOXD11 ID2 IFNGR2 IGF1R IL17RD KDM7A LDHA LIX1 MAP1B MLLT3 NCAM1 NIN PABPC1 PGK1 PITRM1 PLAGL1 PTK7 SCD5 SFRP2 SLC2A3 SMTNL2 SOCS2 SOX2 SOX3 SSBP2 SYT11 TPI1 TUBA1A TUBB2B UCHL1 WNT5A

Column: elife-64819-supp4.xlsx-Early_vs_Late_NMPs_Analysis-Gouti_NMP_module_2_E9_5_Diaz-Cuadros_mouse_E9_5; elife-64819-supp5.xlsx-2_by_2_Gene_list_Intersect-Diaz-Cuadros_mouse_E9_5_Gouti_NMP_module_1_E8_5_module_2_E9_5
Genes (17): AGO1 CYP26A1 FGF17 FOXD1 HOXA10 HOXC10 HOXC6 HOXC9 HOXD10 HOXD11 LIX1 LRP2 PLAGL1 SOCS2 TUBA1A UCHL1 WNT5A

Column: elife-64819-supp4.xlsx-Table_NMP_NSB_CNH-Wymeersch_et_al_2019
Genes (211): ADSS1 AKAP12 AMN ANKMY2 ANXA11 APOC1 APOE APOM ARHGAP29 ARHGDIG ATIC BCAS1 BCAT1 BEX4 CAD CALCA CAMK2N2 CAPSL CBX7 CCND2 CCNE1 CDH1 CDX1 CELSR3 CHCHD10 CITED2 CLDN11 CLDN6 CLIC6 CNNM2 CNTNAP2 COL9A3 CRABP1 CRIP2 CRMP1 CRYBG2 CRYM CSN3 DAB1 DDX21 DEDD2 DHRS7 DHX32 DKK4 DNAH11 DNAJB13 DNMT3B DOCK11 DPP4 DRC3 DSG2 DUT DYNLRB2 DYRK3 EEF1D EMB ERAS ESRP1 F11R F2RL1 FAH FBLIM1 FGFBP3 FHL1 FKBP11 FOXA3 FOXD4 FOXH1 FRAT2 FST FZD5 GABRB3 GAL GBX2 GDF1 GLDC GMFG GNA14 GNL3 GPD2 GPX2 GRB7 GRSF1 HES3 HOXA1 HSP90AA1 HSPBAP1 IQGAP1 IRGM IRX3 JAKMIP1 KBTBD8 KCNK1 KLF5 KRT18 KRT8 KRTCAP3 L1TD1 LDHC LHX1 LIN28A LLGL2 LPAR4 LRP11 MAPK13 MAPK8IP2 MDN1 MEIS2 MESP1 METRN MLF1 MMP15 MND1 MNS1 MOGAT2 MTHFD1 MYCBP MYL3 NANOG NAPRT NECTIN2 NEFM NHERF1 NHP2 NKX1-2 NME3 NME5 NR6A1 NT5E NUCLEOLIN OTX2 PCDH1 PDZK1 PDZRN3 PHLDA2 PITX2 PKP2 PLAC8 PLAT PLCG2 PLEKHA2 PMP22 PNMA2 POLR1D PORCN POU3F1 POU5F1 PPAN PPAT PRODH PRRG3 PRSS8 PRTG RAB25 RAB38 RAPGEF5 RASGRP3 RBBP7 RBP1 RBPMS RBPMS2 RCC1 RERG RGMA RHEBL1 RIMS3 RIOX2 RNASE1 ROBO1 ROR2 RPL31 RPL38 RPS6KL1 RRP12 RSPH1 RXRG SCAMP5 SCN2B SFRP1 SLC11A1 SLC13A4 SLC2A1 SLC38A8 SLC7A3 SMTNL2 SNURF SOAT1 SOX17 SPINT1 STMN2 STX3 SULT4A1 TAMALIN TCEAL5 TCFL5 TES THY1 TJP2 TMEM51 TMEM82 TNFRSF21 TRH TRIM71 TRNT1 TTR UPP1 VKORC1 WFDC2 WFIKKN1 WNT8A ZSCAN10

Column: elife-64819-supp4.xlsx-Table_NMP_NSB_CNH-Unnamed_3
Genes (337): AACS AARD ABAT ACAT2 ADAM23 ADAMTSL2 ADAP1 AHSP AKT3 ANGPT2 ANKRD50 ANTXR1 ANTXR2 ANXA2 ANXA3 ANXA5 APCDD1 ARHGEF3 ARPC1B ART5 ATP1A2 AXL BCL11A BCL11B BCOR BGN BHLHE40 BLVRA BMF BMP1 CASP2 CASP6 CAVIN3 CCNJL CD40 CD63 CD83 CDH3 CDHR1 CDK19 CDKN1A CDKN1C CHD3 CHST8 CIRBP CKB COL2A1 COL5A1 COPZ2 CPN1 CPXM1 CRAT CREG1 CRELD1 CSRP2 CTSA CYBA CYP26A1 CYP27A1 CYP51A1 DAZAP2 DCHS1 DDX49 DENND2A DENND2B DOCK6 DPYSL2 DPYSL4 DUSP26 DUSP6 DYNC1I1 DYSF EFEMP2 EFNA1 ELF3 ELK3 EMP1 EMP3 ENDOD1 ENO3 EPHA2 ETS1 ETS2 FADS1 FAM171A2 FAT1 FBLN2 FBXL17 FBXO10 FDPS FERMT1 FGF17 FGF8 FMNL3 FN1 FNBP1 FOXD1 FRMD4A FSTL4 FURIN GAD1 GALK1 GCNT2 GHR GJB6 GJC2 GMPR GNG12 GNG2 GPC3 GPR83 GPX3 GPX8 GREB1 GRINA GYPC H1-10 HADHB HAP1 HAS2 HEBP1 HES6 HEY1 HOPX HOXA5 HOXB7 HOXC10 HOXC12 HOXC13 HOXC6 HOXC9 HOXD10 HOXD12 HOXD3 HOXD4 HOXD8 HOXD9 HP1BP3 HSD17B11 HSD17B7 HSPB6 HSPB8 IDH1 IER3 IGF1R IGF2 IGFBP2 IGFBP3 IGFBP5 IGFBP7 IGSF3 IL17RD IRF1 IRF2 ITGA11 ITGA5 ITPKB KCNAB3 KCNE5 KCP KIF26B KLC4 KRT36 LAMA1 LAMP2 LAPTM5 LBH LIMA1 LIMCH1 LMO2 LRCH1 LRP12 LRRN3 LXN LYPD6 LYPD6B MACROH2A1 MAGED2 MBD1 MFAP2 MFAP4 MFSD2A MIB2 MLLT3 MMP2 MRAS MSMO1 NCAM1 NDFIP1 NDRG2 NENF NES NFATC1 NFATC4 NFIB NGFR NKD2 NOTCH3 NOTCH4 NPTX2 NRARP NUAK1 NUDT4 OCIAD2 OGFRL1 OLFML3 OXCT1 PALLD PARD6G PARVA PBK PDGFRA PDIA5 PDK1 PDLIM4 PEA15 PELI3 PGM2 PHF2 PJA2 PLEKHG2 PODXL2 POGK PPIC PRICKLE1 PRR18 PTK7 PTMS PTPDC1 PXYLP1 RAB8B RASA3 RASL11B RCAN3 RELL1 RFTN2 RHBDF1 RHOB RIPPLY3 RNF11 RNF208 RNFT2 RPRM RSPO3 S100A11 S100A13 SALL1 SAMD14 SAMD9L SCARA3 SCARA5 SCARF2 SDC3 SELENON SEMA3F SEMA5B SERF1A SERINC2 SERPINE2 SERPINF1 SH3PXD2B SHISA2 SIM2 SKIL SLC19A2 SLC1A4 SLC2A6 SLC39A6 SLC4A1 SLC6A8 SLIT2 SMARCD3 SMOX SMUG1 SMYD2 SOCS2 SOX5 SPECC1 SPOCK2 SPSB1 SREBF2 SSBP4 ST3GAL6 STAT3 STC2 STEAP2 STK38L STXBP1 SULF2 SUN2 SUSD4 SV2B SYAP1 SYDE1 TAGLN3 TAPT1 TBX6 TBXT TCF15 TCF4 TDRD7 TDRKH TENM4 TGFBI TIMP2 TIMP3 TLE5 TMEM119 TMEM132C TMEM35A TMEM50B TMEM98 TNFRSF12A TOB1 TPM1 TRIB2 TRPS1 TSPAN7 TUBA1A TULP4 TWIST2 TXNIP UAP1L1 UCHL1 VEGFC VIM VPS37D VSTM2B VWA2 WBP1 WHRN WNT5A WSB2 YPEL3 YPEL5 ZEB1 ZKSCAN1

Column: elife-64819-supp4.xlsx-Table_NMP_NSB_CNH-Wymeersch_et_al_2019_1
Genes (234): AACS AARD ABAT ACAT2 ADAM23 ADAMTS9 AHSP ANTXR1 ANXA3 ARL8A ART5 BBC3 BCL11A BCL11B BHLHE40 BIK BMP1 BOK CASP2 CASP6 CAVIN3 CCNJL CD40 CD63 CD83 CDHR1 CELSR1 CEP55 CHD3 CHST8 CIB1 CIRBP CKB CPNE2 CRELD1 CSRP2 CYP26A1 CYP27A1 CYP51A1 DAZAP2 DENND2B DPP8 DPYSL2 DPYSL4 DUSP26 DUSP6 DYNC1I1 DYSF ECI1 ECI2 EFEMP2 ELF3 ELK3 EMCN ENDOD1 ENO3 ETFA ETS2 FADS1 FAM171A2 FAT1 FBLN2 FERMT1 FGF17 FLNB FMNL3 FOXD1 FRMD4A FSTL4 GAD1 GCNT2 GHR GJC2 GLS2 GMPR GNAS GNG12 GPR83 GPX8 GREB1 GSTK1 H1-0 HADHB HAS2 HEBP1 HES6 HOPX HOXA5 HOXC10 HOXC12 HOXC13 HOXD1 HOXD10 HOXD12 HOXD3 HOXD4 HP1BP3 HSD17B11 HSD17B7 IDH1 IER3 IGF1R IGFBP2 IGFBP3 IGFBP7 IL17RD IRF2 KCNAB3 KCP KIF26B KLC4 KLF9 LAMP2 LIMA1 LIMCH1 LIX1 LMO2 LPL LRP12 LRP2 LYPD6 LYPD6B MAGED2 MAST2 MFAP2 MFAP4 MFSD2A MICU2 MLLT3 MMP17 MSMO1 NDN NDRG2 NES NKD2 NNAT NOTCH3 NOTCH4 NPTX2 NSMF NUAK1 NUDT4 OAT OCIAD2 OGFRL1 OXCT1 PALLD PARD6G PDIA5 PEA15 PGM2 PLA2G12A PLEKHG2 PMAIP1 POGK PRKAG2 PRR18 PTPDC1 RAP2C RASA3 RASL11B RCAN3 RELL1 RFTN2 RHBDF1 RHOB RIPPLY3 RNF11 RNF208 RRM1 RSPO3 SALL1 SAMD14 SAMD9L SCARA5 SCD5 SDC2 SEMA3F SEMA5B SERF1A SERPINF1 SH3PXD2B SHISA2 SLC19A2 SLC1A3 SLC1A4 SLC2A6 SLC39A6 SLC4A1 SMOX SMUG1 SMYD2 SOCS2 SPOCK2 SPSB1 SREBF2 ST6GALNAC4 STAT3 STAU2 STK38L SULF2 SUSD4 SV2B SYAP1 SYDE1 TANC1 TAPT1 TAX1BP3 TBXT TCF15 TCF4 TDRD7 TDRKH TENM4 TGFBI TIMP2 TMEM50B TMEM98 TMSB4X TOB1 TPM1 TRIB2 TRIM2 TRPS1 TSPAN7 TUBA1A TULP4 TXNIP VEGFC VSTM2B WHRN WNT5A ZEB1 ZKSCAN1
